Source: Rummagene, which extracts columns of genes from supplementary tables. Genes are given as human symbols even where the study used another organism, and not in the table's order.

Genes (9): ATP5PF F10 F11 F12 F2 F3 F5 F8 F9
Column: TMYC_12_1932627.nxml--Strain
Caption: information of the isolated was deposited to National Centre of Biotechnology Information (NCBI) database (**Table 1**)  The isolates used in the study along with the accession numberF1F2F3F5F6F8F9F10F11F12F13F14F15F16

Paper: PMC8654418
